Gene lists read by software from the paper's tables and supplementary files (Rummagene). Names were converted to human gene symbols, whatever the organism studied; row order is not kept.

Genes (9): MMP3, HMOX1, MMP13, CDK2, MMP8, MMP9, MMP12, VDR, PTGS2
Column: etm-06-01-0125.nxml--Protein
Caption: were obtained from the Research Collabatory for Structural Bioinformatics (RCSB) Protein Data Bank (PDB; **Table I**)  Fifteen key protein targets associated with osteoarthritisADAMTS-4TNF-αiNOSCOX-1COX-2MMP-1MMP-3MMP-8MMP-9MMP-12MMP-13VDRPPARγCDK2HO-1

Paper: PMC3735841
